Paper: PMC10283057
Source: Rummagene, which extracts columns of genes from supplementary tables. Genes are given as human symbols even where the study used another organism, and not in the table's order.

Column: thnov13p3451s4.xlsx-Sheet2-APP
Caption: Supplementary table 3 - target related biofunction  Click here for additional data file
Genes (17): COL18A1 F2 MMP2 TNC HBB DPP4 MMP9 FN1 CEACAM1 CLU CAT PLG IGF2 ENG ELANE IGF1 CFB

Column: thnov13p3451s4.xlsx-Sheet2-Unnamed_1
Caption: Supplementary table 3 - target related biofunction  Click here for additional data file
Genes (17): IGF2 CLU ELANE COL18A1 F2 MMP2 PLG APP CEACAM1 IGF1 TNC CFB DPP4 ENG FN1 MMP9 CAT
